Source: Rummagene, which extracts columns of genes from supplementary tables. Genes are given as human symbols even where the study used another organism, and not in the table's order.

Genes (12): CNEP1R1, H3-3B, DPH2, CCND1, TBX3, ETF1, TXNRD1, THOC2, ENPEP, PCMT1, AGFG1, CCT6A
Column: 41594_2023_1090_MOESM3_ESM.xlsx-4_Guides-Table_4_Guides
Caption: reagents used in this section and the following sections are listed in Supplementary Table **1**  Supplementary Table 1. Kits and reagents. Supplementary Table 2. Antibodies. Supplementary Table 3. Plasmids. Supplementary Table 4. Guides and targets. Supplementary Table 5. qPCR and PCR primers. Supplementary Table 6. Software and algorithms

Genes (13): THOC2, DPH2, PCMT1, TBX3, AGFG1, H3-3B, TXNRD1, ETF1, MRPS16, MYC, CNEP1R1, CCT6A, CCND1
Column: 41594_2023_1090_MOESM3_ESM.xlsx-5_Primers-Table_5_qPCR_and_PCR_primers

Paper: PMC10584677
